Source: Rummagene, which extracts columns of genes from supplementary tables. Genes are given as human symbols even where the study used another organism, and not in the table's order.

Genes (8): CD69 RIPK3 RIPK1 CD3D STAT3 JAK2 VEGFA CD8A
Column: jcav15p5288s1.pdf-0-GAPDH

Genes (23): WFIKKN2 SLC45A1 NCR1 TMPRSS15 BPIFC HRC OPRK1 DMRT2 CTLA4 SOSTDC1 CFAP43 OAS2 ODAD4 MAGEB17 CD3D ADGRE1 CYTH4 CFAP210 BEND5 CNTN1 MS4A1 SASH3 ARHGDIG
Column: jcav15p5288s1.pdf-2-Gene

Genes (23): GZMM OBP2A SPSB4 AADAT LRFN2 TMEM52B AK5 GPR171 ABCA4 SV2A FOXA2 DLGAP1 NKAIN2 CD163 ECRG4 ANXA10 GPC3 SNCG TNFRSF13B RAB6B NRXN3 C1QB SMTNL2
Column: jcav15p5288s1.pdf-3-Gene

Genes (23): CYP26A1 SYN2 TNFRSF9 FAM43B MYO1G EPSTI1 CLDN11 NXPH3 LEF1 MAPK8IP1 JAML KLRC2 MYOZ1 IKZF1 IL2RB ESRRG DEGS2 SLAMF8 KLRC4-KLRK1 IL2RA CFAP73 NKX2-1 IFNG
Column: jcav15p5288s1.pdf-4-Gene

Genes (23): GFRA3 EPHA3 PCDHB4 JAKMIP1 RASL10B MYL3 FATE1 CKB VSIG8 TRPM5 HLA-DOA C6orf15 PYHIN1 CCDC74B ASTL IFNK CD244 BAMBI FUT7 ACBD7 ADAMTSL4 KRT3 P2RY6
Column: jcav15p5288s1.pdf-5-Gene

Genes (23): CHST9 PRPH FBN3 SH2D1A COX4I2 GPC4 NXPE4 ITK TVP23A LTA LRRIQ1 SYNDIG1 REEP2 ALKAL1 KRTAP3-1 SLC27A6 APOL1 ETV1 MAGEA10 ADH1C AQP2 POMC SYT8
Column: jcav15p5288s1.pdf-6-Gene

Genes (24): TNFSF14 CLEC9A CD52 VCAN DDIT4L CLIC6 SH2D1B KL CFAP47 S100A5 FILIP1 MFAP4 KLRC1 STK32B NME9 ST8SIA2 IFI44L IGSF11 HSD17B2 DLX1 CCDC187 FCGR1A CSDC2 LILRB5
Column: jcav15p5288s1.pdf-7-Gene

Genes (25): SULT1C4 KLRC4 TCF23 CASQ2 IDO1 APOL3 TMIGD2 NEXMIF CD48 AGT ARG1 CD2 NCAM1 ZAP70 LAIR2 C4A SLC30A3 GAP43 TMEM252 ENDOU TESPA1 KCNH8 KCNA3 C10orf67 OXGR1
Column: jcav15p5288s1.pdf-8-Gene

Genes (25): GPR78 ACSBG1 KLHDC7B IFNL1 KLRD1 TNF ITGBL1 SERTM2 CAPS LDLRAD1 PARP15 PDZK1IP1 TAGAP GRAP2 C1QA INSL4 STAT1 ULBP1 SLC7A3 SIGLEC14 KIAA1549 EPHA7 HLA-DQA2 SAMD3 SPIB
Column: jcav15p5288s1.pdf-9-Gene

Genes (25): DNAI1 MSX2 PDCD1 HLA-DQB1 KLHDC7A HLA-DPA1 IGF1 TUBA1A NCMAP FASLG GALNT16 MAPK15 PRR15 LINGO1 SBK1 ADAMTS18 RPRML CD74 SP140 CLEC18B NCR3 OMD CD7 SEMA3E ADAMTS5
Column: jcav15p5288s1.pdf-10-Gene

Genes (25): HRH2 IL16 VSTM1 ALKAL2 SLC29A4 ODAD1 SPOCK1 MAP1A ARX FOXJ1 AKR1C1 PGR SCGB1A1 OLR1 SIGLEC12 PCSK2 MAP3K19 KLK14 DMRT3 ZNF135 PDK4 CLEC2L PCDH18 DACH1 SNAI3
Column: jcav15p5288s1.pdf-11-Gene

Genes (25): KHDRBS3 NKD2 GRM8 SLA CMKLR1 CCL5 THBS4 NLRC3 MDH1B GLDC SLC25A21 FGFBP2 SLA2 CD160 PDCD1LG2 RBP2 GBP5 CFAP100 ARHGAP9 BMPR1B ACTG2 SERPING1 HUNK SPMIP6 SLAMF1
Column: jcav15p5288s1.pdf-12-Gene

Genes (25): CIMIP2C PRKD1 IL10RA SERPINI2 ZSCAN18 ADAM8 CST7 SFRP4 LRRC10B MEDAG CDHR3 TMEM156 GZMK ADAMDEC1 EFHD1 SMOC2 TNFSF13B PPP1R9A TMEM74 SAMD9L CNN1 TF HLA-DQA1 ODAD3 PCDHB2
Column: jcav15p5288s1.pdf-13-Gene

Genes (25): SIGLEC10 TFAP2B AXIN2 RXRG LMOD1 TYRP1 SOBP TAS1R1 CDHR4 CHI3L2 WARS1 SAA2-SAA4 CRTAC1 LRP4 SLC38A8 LRRTM1 SNX20 CD84 CRHR1 RSPH14 CSRNP3 AADACL2 ITGAL IL15RA TMEM35A
Column: jcav15p5288s1.pdf-14-Gene

Genes (25): FABP7 PPM1L ARMC3 PTPRD STMN2 IGLL1 BMX PAX9 EPYC SIRPG SAMSN1 CXCL13 LRRIQ4 MYOCD C7orf57 CTXN1 C1GALT1C1L PKNOX2 FAM163B CCR2 ISLR2 ISM2 TFPI2 TMEM233 GALNTL6
Column: jcav15p5288s1.pdf-15-Gene

Genes (24): SECTM1 EVI2B ICOS CCDC33 ATP13A5 NDP VWA5B2 TMEM59L GNAZ IGFBPL1 SEC14L5 IL32 FCRL3 PLN C1QTNF3 CDH12 FCER1G STXBP6 IFIT3 COL21A1 STOML3 SBSPON TNNC2 TUBB2B
Column: jcav15p5288s1.pdf-16-Gene

Genes (25): ADCY2 BEX1 MAP2 LCN15 DES C6orf118 CXCL14 FGF7 DOK2 EFNB3 MX1 TCAP CD3E RND2 ADRA2B CCL18 SALL1 CYBB MEFV SPN ADAMTSL1 STAP1 SIX3 PRPH2 RUFY4
Column: jcav15p5288s1.pdf-17-Gene

Genes (25): PLCB4 TLR8 WT1 CXCL11 BLK ZCCHC12 ADRA2C MYH7B SLC25A48 RPE65 LYPD8 TCEAL5 CORIN GALNT17 APOBEC3A HS3ST6 RNF180 NCKAP1L PMP2 FAM81B GNLY CD274 CABCOCO1 CD209 EFCAB12
Column: jcav15p5288s1.pdf-18-Gene

Genes (25): MYO1F TBX21 CBARP GPR174 CYP2A13 RBM24 MYEF2 CTSS SHISA9 CRIPTO PGM5 MEP1A OR2I1 CCR1 BCHE PEG10 SLC35D3 TAC1 CAMK2B G0S2 NME5 DPYSL3 FGF18 FYB1 PPP1R1B
Column: jcav15p5288s1.pdf-19-Gene

Genes (24): PCDHB8 PCP4 UPK1B ALOX15 SIT1 FAM171A2 TGM3 PALM3 GPA33 FOXN4 ENPP1 RXFP4 KCNJ10 FPR2 LGR5 TCEAL2 IGFL2 ROS1 GSTA4 TCL1A GRIK2 FZD8 ANKRD45 PCDH19
Column: jcav15p5288s1.pdf-20-Gene

Genes (25): TPPP3 ZNF667 USP6 WNT16 RAC2 CCRL2 FCGR3A SCIMP MSI1 METTL24 NOTUM LY6G6D ELAPOR1 SLC10A4 ALX1 SCUBE2 IGFL3 TBC1D10C FZD7 CACNA1B PAX7 STMND1 ZNF474 KIF1A FAM171B
Column: jcav15p5288s1.pdf-21-Gene

Genes (25): CCL4L2 SAA1 DMRT1 CHRDL1 PPEF1 BAALC PACRG PRSS35 CLNK SIRPB1 FGF13 SLFN12L IFIT1 FMO2 EFHC2 CFAP276 KYNU FAM227A CITED1 CLEC10A THSD7B NTRK2 ERBB4 C20orf141 HLA-F
Column: jcav15p5288s1.pdf-22-Gene

Genes (25): OTOF TNNI2 DLX6 DSG4 IFIT2 MMP16 OASL CD38 CHIT1 CXXC4 HAND2 TBX2 CLEC4E PLA2G2D NRCAM TMEM150B ETV4 CXCL9 BIRC3 SPDYC LAX1 UBD ASPRV1 POU3F2 WAS
Column: jcav15p5288s1.pdf-23-Gene

Genes (24): CD27 ZNF683 IQUB CRTAM KLRK1 COL10A1 ZNF831 IRF4 BCL2A1 ETV5 SHH EOMES TOX3 CCL25 ODC1 COL14A1 NTF3 DIRAS2 TTPA FREM2 NEK5 LEFTY2 LHFPL7 RASD1
Column: jcav15p5288s1.pdf-24-Gene

Genes (24): ICAM1 PROX1 GPR18 IL1A LRP2 ADAMTS19 ID4 ACHE CCL3 CCL23 IGFBP2 PDLIM3 CA8 FAM180A BTLA CARD18 HK3 LEP TNFRSF17 RERGL GLYATL2 FAM3B PSMB9 ISL2
Column: jcav15p5288s1.pdf-25-Gene

Genes (25): RNASE2 ACSS3 RASAL3 DRD2 SPOCK2 COMP NDRG4 CDH26 BMP5 PRR36 FGF9 LIN7A LCK SLAMF7 CSF2RB TEKT2 CAPN6 STAT4 COL3A1 ICAM3 MMP12 ASPN SMAD9 C3 DIRAS1
Column: jcav15p5288s1.pdf-26-Gene

Genes (25): LGALS2 CD37 SPEF1 SEMA3D PRLR MORN5 TYMP EMX2 CLPSL2 CAMP FAM181A CD247 GIMAP5 SAA2 FAM78A PCDHB6 BMP4 DNAJB13 HSD17B13 HOATZ GSTA1 ITGA11 DNALI1 SFRP2 LTB
Column: jcav15p5288s1.pdf-27-Gene

Genes (25): HS6ST3 NAT8 CAPSL ARHGAP6 DOCK2 ACTC1 TFEC TIGIT CD6 DSC1 FBXO15 MAP1B MMP28 KCNH3 SEMA6D HLA-DOB C5orf46 GIMAP4 SPTSSB CXCR6 SLC9A4 SLITRK6 PDE6A IGFL4 FZD3
Column: jcav15p5288s1.pdf-28-Gene

Genes (25): C1QL4 PLEK CLSTN2 LCP2 SOX5 ADAMTS16 EBI3 PIANP PREX2 IL15 DIPK1B KRT40 DRC1 XCL2 NOG CD8A IRF1 FREM1 CXCL10 KIT UNC93A ZIC1 OGN CST1 ART5
Column: jcav15p5288s1.pdf-29-Gene

Genes (25): LONRF2 KIAA0319 UTS2 LILRB2 HLA-DMA VPS37D PLEKHG4B RNFT2 NKD1 CCL13 CIITA GBP1 CASP14 CASKIN1 SIGLEC1 KIR2DL4 CD3G TRAT1 BIRC2 CRYM NGB CYTIP NUGGC IL12RB1 STK33
Column: jcav15p5288s1.pdf-30-Gene

Genes (25): KLHL14 IFIH1 RSAD2 DISP3 ATP6V1C2 FYB2 DLEC1 TMSB15A GPR25 TIFAB CDO1 RGS17 GPR173 ACAP1 LRIG1 MYO7A PTH1R RIIAD1 CCL8 CD19 PLCXD3 NUDT10 ARHGAP15 HLA-DRA UBASH3A
Column: jcav15p5288s1.pdf-31-Gene

Genes (25): CFAP52 C1S AQP5 CALB1 ETV7 CES1 POSTN INHBB SLC1A3 COLGALT2 PLA2G5 SCGB3A2 ITGA2B CALB2 AIM2 TCF21 UMODL1 IGLL5 C1QC CABYR IL18RAP ZBP1 SCN5A FGF17 FAM174B
Column: jcav15p5288s1.pdf-32-Gene

Genes (25): P2RY13 DNAH6 SCG2 NCF1 ZBBX MYH11 UGT2A1 ASCL5 ANKRD35 GPRC5B CERS1 MICU3 PI16 RIMBP2 IL9R TAP2 BATF2 CD72 SCN9A WDR49 AOAH CFAP91 MYLK GIMAP7 IGSF10
Column: jcav15p5288s1.pdf-33-Gene

Genes (25): CLEC12A GZMH SGCD MFSD6L TUBA4B CRMP1 LAIR1 EYA1 LILRB4 DPP6 CTTNBP2 HLA-DPB1 DYNC1I1 BMP3 CYP2F1 P2RY10 EXOC3L4 NTS CPLX2 TMEM215 HERC6 TTC6 CCDC160 ARHGEF26 L1CAM
Column: jcav15p5288s1.pdf-34-Gene

Genes (25): SLC26A5 CCDC40 CNGB1 GZMB HES6 WIF1 PLEKHD1 BOC HOXC12 ENPP6 STK32A RCOR2 GBP4 SLC9A2 LDB3 PGAP3 ACTA2 TNFRSF19 HAVCR2 ADRA1B RAB3B EMID1 SLC38A3 PTPRC CHRNA9
Column: jcav15p5288s1.pdf-35-Gene

Genes (24): MEX3A PCYT1B HLA-DRB1 DPY19L2 WNT11 SYT1 CHGA CXCL2 LY6G6D GDNF C1QTNF7 GREM2 GDF5 CBLN1 TUBA3E DNAAF1 HLA-DRB5 FGFR1 TMEM178A STUM FGF12 CFAP77 WFDC1 MARCO
Column: jcav15p5288s1.pdf-36-Gene

Genes (25): ELF5 TRAF3IP3 TMEM100 PPM1H CFAP90 CASP5 SLC51B CFAP92 CD53 KIF26B PRF1 PPIL6 CFAP45 PNMT COCH RDH12 DACT1 RIMKLA LY9 DUOXA2 ABCD2 DRC7 ZNF610 CCR5 PTGER3
Column: jcav15p5288s1.pdf-37-Gene

Genes (25): GZMA SHISA8 IGFBP5 MYCN TAP1 TRIM22 ITGB7 HCST SCUBE1 TMT1A CCKBR NKG7 RSPH4A ALDH1A1 DLX2 FXYD2 DKK2 CILP SLC5A5 PLAAT4 FCRLA CD96 RPRM DNAI7 PIK3C2G
Column: jcav15p5288s1.pdf-38-Gene

Genes (25): HCAR3 TTC24 IL1B TRIML2 TCEAL6 PTPN7 SIGLEC8 NR2F1 ROPN1B SOX2 CTSW KCNK2 PTPRN LILRB1 CMPK2 CCL4 NLRP7 AKAP12 TDRD1 LMO3 TSPAN12 KLHDC8A IL27 CORO1A ZMYND10
Column: jcav15p5288s1.pdf-39-Gene

Genes (13): DLX5 CXCR3 SEMA5A APOL6 ST6GAL2 FCRL6 LYG2 GPR65 SYPL2 IL2RG OCA2 CLDN8 SLAMF6
Column: jcav15p5288s1.pdf-40-Gene

Paper: PMC11375541
